Paper: PMC8909965
Gene lists read by software from the paper's tables and supplementary files (Rummagene). Names were converted to human gene symbols, whatever the organism studied; row order is not kept.

Column: ijms-23-02446.nxml--GENE
Caption: the TaqMan Gene Expression Master Mix (Thermo Fisher) and specific TaqMan probes (Thermo Fisher) (**Table 4**)  List of TaqMan probesPSEN1PSEN2NOS3COX-2TNFαIL-6SIRT1SIRT2HDAC3S18
Genes (9): HDAC3, IL6, NOS3, PSEN1, PSEN2, PTGS2, RPS18, SIRT1, SIRT2
